Paper: PMC9250541
Source: Rummagene, which extracts columns of genes from supplementary tables. Genes are given as human symbols even where the study used another organism, and not in the table's order.

Column: v1.xml-Table_1-Unnamed_3
Genes (15): FRMD4A DDX10 VAV3 SDK2 BCL3 GNPDA2 NECTIN2 ZFP64 APOC1 RIC1 MROH5 MPDZ IRF8 APOE CEACAM16

Column: v1.xml-Table_2-Unnamed_3
Genes (7): KCNQ3 APOE LRRC7 TOMM40 NECTIN2 EXOC3L2 APOC1

Column: v1.xml-Table_3-SNP_Main_Effect
Genes (8): APOE IRF8 MROH5 SDK2 APOC1 DDX10 VAV3 ZFP64
